Source: Rummagene, which extracts columns of genes from supplementary tables. Genes are given as human symbols even where the study used another organism, and not in the table's order.

Genes (209): AACS, AADAT, ABCA1, ABCA2, ABCA3, ABCB11, ABCB4, ABCC1, ABCC3, ABCD1, ABCD2, ABCD3, ABCD4, ABCG1, ABCG5, ABCG8, ABHD1, ABHD12, ABHD12B, ABHD16A, ABHD16B, ABHD2, ABHD3, ABHD4, ABHD5, ABHD6, ABHD8, ACAA1, ACAA2, ACACA, ACACB, ACAD10, ACAD11, ACADL, ACADM, ACADS, ACADSB, ACADVL, ACAT1, ACAT2, ACBD4, ACBD5, ACBD6, ACBD7, ACER1, ACER2, ACER3, ACHE, ACLY, ACO2, ACOT1, ACOT11, ACOT12, ACOT13, ACOT2, ACOT4, ACOT6, ACOT7, ACOT8, ACOT9, ACOX1, ACOX2, ACOX3, ACOXL, ACP6, ACSBG1, ACSBG2, ACSF2, ACSF3, ACSL1, ACSL3, ACSL4, ACSL5, ACSL6, ACSM3, ACSM6, ACSS1, ACSS2, ACSS3, ADCY1, ADCY2, ADCY3, ADCY4, ADCY5, ADCY6, ADCY7, ADCY8, ADCY9, ADGRF5, ADH1A, ADH1B, ADH1C, ADH4, ADH5, ADH6, ADH7, ADIPOQ, ADIPOR1, ADIPOR2, ADIRF, ADORA1, ADPRM, ADRB1, ADRB2, ADRB3, ADSL, ADTRP, AGAP2, AGK, AGMO, AGPAT1, AGPAT2, AGPAT3, AGPAT4, AGPAT5, AGPS, AGRP, AGT, AGTR1, AGXT, AGXT2, AHR, AHRR, AIG1, AJUBA, AKR1A1, AKR1B1, AKR1B10, AKR1B15, AKR1C1, AKR1C2, AKR1C3, AKR1C4, AKR1D1, AKT1, AKT2, AKT3, ALAD, ALAS1, ALAS2, ALB, ALDH1A1, ALDH1B1, ALDH2, ALDH3A1, ALDH3A2, ALDH3B1, ALDH3B2, ALDH7A1, ALDH9A1, ALDOA, ALOX12, ALOX12B, ALOX15, ALOX15B, ALOX5, ALOX5AP, ALOXE3, ALPI, AMACR, AMBRA1, AMT, ANGPTL3, ANGPTL4, ANGPTL8, ANKRD1, ANXA2, ANXA5, AOC2, AOC3, APEX1, APOA1, APOA2, APOA4, APOA5, APOB, APOC1, APOC2, APOC3, APOE, APOH, AQP7, ARF1, ARF3, ARNT, ARNT2, ARSA, ARSB, ARSD, ARSF, ARSG, ARSH, ARSI, ARSJ, ARSK, ARSL, ARV1, ASAH1, ASAH2, ATF2, ATF4, ATG14, ATM, AUH, AUP1, AWAT1, AWAT2, BMAL1, GPAT4
Column: Table1.xlsx-LMRGs-Gene_Symbol

Genes (18): B3GALNT1, B4GALNT1, B4GALT6, BAAT, BCHE, BCKDHA, BCKDHB, BDH1, BDH2, BLVRA, BMPR1B, BMX, BNIP3, BPGM, BPHL, BPNT1, BPNT2, TSPOAP1
Column: Table1.xlsx-LMRGs-Unnamed_1

Genes (137): BCAR1, CA2, CA4, CA6, CAMKK2, CAPN2, CARM1, CAV1, CAV2, CAVIN1, CBR1, CBR3, CBR4, CCKBR, CCL19, CCL21, CCL5, CCNC, CCND3, CCR7, CD19, CD1D, CD36, CD74, CD81, CDC42, CDIPT, CDK19, CDK4, CDK8, CDS1, CDS2, CEBPA, CEBPB, CEBPD, CEL, CEPT1, CERK, CERS1, CERS2, CERS3, CERS4, CERS5, CERS6, CERT1, CES1, CETP, CGA, CH25H, CHAT, CHD9, CHKA, CHKB, CHPT1, CHRM5, CHUK, CIDEA, CIDEB, CIDEC, CISH, CLN3, CLN8, CLOCK, CLPS, CNR1, COMT, CPNE1, CPNE3, CPNE6, CPNE7, CPOX, CPT1A, CPT1B, CPT1C, CPT2, CPTP, CRAT, CREB1, CREB3, CREB3L1, CREB3L2, CREB3L3, CREB3L4, CREB5, CREBBP, CREBRF, CRLS1, CROT, CRYZ, CSF1R, CSNK1G2, CSNK2A1, CSNK2A2, CSNK2B, CTSA, CUBN, CWH43, CYP11A1, CYP11B1, CYP11B2, CYP17A1, CYP19A1, CYP1A1, CYP1A2, CYP1B1, CYP21A2, CYP24A1, CYP27A1, CYP27B1, CYP2B6, CYP2C19, CYP2C8, CYP2C9, CYP2D6, CYP2E1, CYP2J2, CYP2R1, CYP2U1, CYP2W1, CYP39A1, CYP3A4, CYP3A5, CYP3A7, CYP46A1, CYP4A11, CYP4A22, CYP4B1, CYP4F11, CYP4F2, CYP4F22, CYP4F3, CYP4F8, CYP51A1, CYP7A1, CYP7B1, CYP8B1, MIX23
Column: Table1.xlsx-LMRGs-Unnamed_2

Genes (40): D2HGDH, DAB2IP, DAO, DBI, DDHD1, DDHD2, DECR1, DECR2, DEGS1, DEGS2, DGAT1, DGAT2, DGAT2L6, DGKA, DGKB, DGKD, DGKE, DGKG, DGKH, DGKI, DGKK, DGKQ, DGKZ, DHCR24, DHCR7, DHDDS, DHRS11, DHRS7B, DLD, DLST, DNAJC19, DOLK, DOLPP1, DPAGT1, DPEP1, DPEP2, DPEP3, DPM1, DPM2, DPM3
Column: Table1.xlsx-LMRGs-Unnamed_3

Genes (47): EBF1, EBP, ECH1, ECHDC1, ECHDC2, ECHS1, ECI1, ECI2, EFR3A, EFR3B, EGF, EGFR, EGR2, EHHADH, ELOVL1, ELOVL2, ELOVL3, ELOVL4, ELOVL5, ELOVL6, ELOVL7, ENO2, ENO3, ENPP2, ENPP6, ENPP7, EP300, EPHA8, EPHX1, EPHX2, ERLIN1, ERLIN2, ERP29, ESRRA, ESRRG, ESYT1, ESYT2, ESYT3, ETFA, ETFB, ETFBKMT, ETFDH, ETNK1, ETNK2, ETNPPL, KCNH6, SELENOI
Column: Table1.xlsx-LMRGs-Unnamed_4

Genes (43): FA2H, FAAH, FAAH2, FABP1, FABP12, FABP2, FABP3, FABP4, FABP5, FABP6, FABP7, FABP9, FADS1, FADS2, FAF2, FAM120B, FAR1, FAR2, FASN, FDFT1, FDPS, FDX1, FDX2, FDXR, FGF1, FGF2, FGFR3, FGR, FH, FHL2, FIG4, FITM1, FITM2, FLT1, FLT3, FMO1, FMO5, FPR2, HYCC1, HYCC2, MIGA1, MIGA2, PRXL2B
Column: Table1.xlsx-LMRGs-Unnamed_5

Genes (76): G0S2, G6PC1, G6PC2, G6PC3, GAB1, GAB2, GABARAPL1, GAD2, GAL3ST1, GALC, GALR2, GAMT, GAPDHS, GATA2, GATA3, GATA6, GATM, GBA1, GBA2, GC, GCAT, GCDH, GCSH, GDE1, GDPD1, GDPD3, GDPD5, GGPS1, GGT1, GGT5, GK, GK2, GK3, GLA, GLB1, GLB1L, GLDC, GLIPR1, GLTP, GLUL, GLYATL2, GLYCTK, GM2A, GNA11, GNAI1, GNAI2, GNAI3, GNAQ, GNAS, GNB3, GNPAT, GOT2, GPAA1, GPAM, GPAT2, GPAT3, GPAT4, GPCPD1, GPD1, GPD1L, GPD2, GPLD1, GPS2, GPX1, GPX2, GPX3, GPX4, GPX5, GPX6, GPX7, GPX8, GRB2, GRHL1, GRHPR, GSTM4, GSTZ1
Column: Table1.xlsx-LMRGs-Unnamed_6

Genes (56): H2AZ1, HACD1, HACD2, HACD3, HACD4, HACL1, HADH, HADHA, HADHB, HAO1, HAO2, HCCS, HDAC3, HDHD5, HELZ2, HEXA, HEXB, HIBCH, HILPDA, HMGB2, HMGCL, HMGCLL1, HMGCR, HMGCS1, HMGCS2, HPGD, HPGDS, HRAS, HSD11B1, HSD11B1L, HSD11B2, HSD17B1, HSD17B10, HSD17B11, HSD17B12, HSD17B13, HSD17B14, HSD17B2, HSD17B3, HSD17B4, HSD17B6, HSD17B7, HSD17B8, HSD3B1, HSD3B2, HSD3B7, HSDL2, HSP90AA1, HSPH1, HTD2, HTR2A, HTR2B, HTR2C, PLAAT1, PLAAT2, PLAAT5
Column: Table1.xlsx-LMRGs-Unnamed_7

Genes (45): HACL2, ICE2, IDH1, IDH3B, IDH3G, IDI1, IDI2, IKBKB, IKBKG, IL10, IL4I1, ILK, IMPA1, IMPA2, INMT, INPP1, INPP4A, INPP4B, INPP5A, INPP5B, INPP5D, INPP5E, INPP5F, INPP5J, INPP5K, INPPL1, INS, INSIG1, INSIG2, INSR, IP6K1, IP6K2, IP6K3, IPMK, IRS1, IRS2, IRS4, ISYNA1, ITPKA, ITPKB, ITPKC, ITPR1, ITPR2, ITPR3, IVD
Column: Table1.xlsx-LMRGs-Unnamed_8

Genes (9): KDSR, KIT, KITLG, KLF4, KLF5, KMT5A, KPNB1, KRAS, TBCE
Column: Table1.xlsx-LMRGs-Unnamed_10

Genes (42): LBR, LCAT, LCLAT1, LDAH, LDHA, LDLR, LDLRAP1, LEP, LEPR, LGALS1, LGALS13, LGMN, LHB, LIPA, LIPC, LIPE, LIPF, LIPG, LIPH, LIPI, LMF1, LONP2, LPA, LPCAT1, LPCAT2, LPCAT3, LPCAT4, LPGAT1, LPIN1, LPIN2, LPIN3, LPL, LRP1, LRP2, LRPAP1, LRTOMT, LSS, LTA4H, LTC4S, LYN, LYPLA1, LYPLA2
Column: Table1.xlsx-LMRGs-Unnamed_11

Genes (90): MAOA, MAOB, MAPK10, MAPK8, MAPK9, MAPKAPK2, MBOAT1, MBOAT2, MBOAT7, MBTPS1, MBTPS2, MCAT, MCEE, MDH1, MDH2, ME1, MECP2, MECR, MED1, MED10, MED11, MED12, MED13, MED13L, MED14, MED15, MED16, MED17, MED18, MED19, MED20, MED21, MED22, MED23, MED24, MED25, MED26, MED27, MED28, MED29, MED30, MED31, MED4, MED6, MED7, MED8, MED9, METAP1, MFSD2A, MGLL, MID1IP1, MIF, MIGA1, MIGA2, MLYCD, MMAA, MMP1, MMUT, MOGAT1, MOGAT2, MOGAT3, MORC2, MPPE1, MPV17, MPV17L, MPV17L2, MRAS, MSMO1, MTF1, MTM1, MTMR1, MTMR10, MTMR11, MTMR12, MTMR14, MTMR2, MTMR3, MTMR4, MTMR6, MTMR7, MTMR8, MTMR9, MTOR, MTTP, MVD, MVK, MYLIP, MYO1G, TMT1A, TMT1B
Column: Table1.xlsx-LMRGs-Unnamed_12

Genes (46): NAPA, NAPEPLD, NBN, NCAPH2, NCEH1, NCOA1, NCOA2, NCOA3, NCOA6, NCOR1, NCOR2, NDUFAB1, NEU1, NEU2, NEU3, NEU4, NFKB1, NFKBIA, NFKBIB, NFKBIE, NFYA, NFYB, NFYC, NKX2-1, NOD2, NPAS2, NPC1, NPC1L1, NPC2, NPPA, NPR1, NPY, NPY1R, NR1D1, NR1H2, NR1H3, NR1H4, NR2F2, NRAS, NRF1, NSDHL, NSF, NTHL1, NUDT19, NUDT7, NUS1
Column: Table1.xlsx-LMRGs-Unnamed_13

Genes (22): OC90, OCRL, ODC1, OLAH, OLR1, ORMDL1, ORMDL2, ORMDL3, OSBP, OSBPL10, OSBPL1A, OSBPL2, OSBPL3, OSBPL5, OSBPL6, OSBPL7, OSBPL8, OSBPL9, OSTC, OXCT1, OXCT2, OXSM
Column: Table1.xlsx-LMRGs-Unnamed_14

Genes (273): HACD2, HACD3, HACD4, P2RY12, P3R3URF, PAFAH1B1, PAFAH1B2, PAFAH1B3, PAFAH2, PCBD1, PCCA, PCCB, PCK1, PCK2, PCSK9, PCTP, PCYT1A, PCYT1B, PCYT2, PDE3B, PDGFA, PDGFB, PDGFC, PDGFD, PDGFRA, PDGFRB, PDHA1, PDHB, PDXP, PECR, PEDS1, PEMT, PEX1, PEX10, PEX11A, PEX11B, PEX12, PEX13, PEX14, PEX16, PEX19, PEX2, PEX26, PEX3, PEX5, PEX5L, PEX6, PEX7, PGAM1, PGAM2, PGAM4, PGAP1, PGAP2, PGAP3, PGAP4, PGP, PGS1, PHB2, PHGDH, PHOSPHO1, PHYH, PI4K2A, PI4K2B, PI4KA, PI4KB, PIAS4, PIGA, PIGB, PIGC, PIGF, PIGG, PIGH, PIGK, PIGL, PIGM, PIGN, PIGO, PIGP, PIGQ, PIGS, PIGT, PIGU, PIGV, PIGW, PIGX, PIGY, PIGZ, PIK3C2A, PIK3C2B, PIK3C2G, PIK3C3, PIK3CA, PIK3CB, PIK3CD, PIK3CG, PIK3IP1, PIK3R1, PIK3R2, PIK3R3, PIK3R4, PIK3R5, PIK3R6, PIKFYVE, PIP4K2A, PIP4K2B, PIP4K2C, PIP4P1, PIP4P2, PIP5K1A, PIP5K1B, PIP5K1C, PIP5KL1, PISD, PITPNB, PITPNM1, PITPNM2, PITPNM3, PLA1A, PLA2G10, PLA2G12A, PLA2G12B, PLA2G15, PLA2G1B, PLA2G2A, PLA2G2C, PLA2G2D, PLA2G2E, PLA2G2F, PLA2G3, PLA2G4A, PLA2G4B, PLA2G4C, PLA2G4D, PLA2G4E, PLA2G4F, PLA2G5, PLA2G6, PLA2G7, PLA2R1, PLAA, PLAAT1, PLAAT2, PLAAT3, PLAAT4, PLAAT5, PLB1, PLBD1, PLBD2, PLCB1, PLCB2, PLCB3, PLCB4, PLCD1, PLCD4, PLCG1, PLCG2, PLCH2, PLD1, PLD2, PLD3, PLD4, PLD6, PLEK, PLEKHA1, PLEKHA2, PLEKHA3, PLEKHA4, PLEKHA5, PLEKHA6, PLEKHA8, PLIN1, PLIN2, PLIN3, PLIN4, PLIN5, PLPP1, PLPP2, PLPP3, PLPP4, PLPP5, PLPP6, PLPPR1, PLPPR2, PLPPR3, PLPPR4, PLPPR5, PLSCR1, PLSCR3, PLTP, PMVK, PNLIP, PNLIPRP1, PNLIPRP2, PNLIPRP3, PNPLA2, PNPLA3, PNPLA4, PNPLA5, PNPLA6, PNPLA7, PNPLA8, POMC, PON1, PON2, PON3, POR, PPARA, PPARD, PPARG, PPARGC1A, PPARGC1B, PPM1L, PPP1CA, PPP1CB, PPP1CC, PPT1, PPT2, PRDX6, PRKAA1, PRKAA2, PRKAB1, PRKAB2, PRKACA, PRKACB, PRKACG, PRKAG1, PRKAG2, PRKAG3, PRKAR1A, PRKAR1B, PRKAR2A, PRKAR2B, PRKCA, PRKCB, PRKCD, PRKCE, PRKCG, PRKCQ, PRKD1, PRKD2, PRKD3, PRKG1, PRKG2, PROCA1, PRXL2B, PSAP, PSAPL1, PSAT1, PSME1, PSPH, PTDSS1, PTDSS2, PTEN, PTGDS, PTGER3, PTGES, PTGES2, PTGES3, PTGIS, PTGR1, PTGR2, PTGS1, PTGS2, PTK2, PTK2B, PTPMT1, PTPN11, PTPN13, PTPRG, PTS, PXMP2, PXMP4, PYURF
Column: Table1.xlsx-LMRGs-Unnamed_15

Genes (23): PLAAT4, RAB14, RAB18, RAB38, RAB4A, RAB5A, RAB7A, RAB8A, RAN, RAP1GDS1, RDH11, RDH16, REEP6, RELA, RETSAT, RGL1, RORA, RRAS, RUBCN, RUFY1, RXRA, RXRB, RXRG
Column: Table1.xlsx-LMRGs-Unnamed_16

Genes (133): S100A10, SACM1L, SAMD8, SAR1B, SBF1, SBF2, SC5D, SCAP, SCARB1, SCD, SCD5, SCP2, SDHA, SDHC, SDHD, SEC14L2, SEC23A, SEC24A, SEC24B, SEC24C, SEC24D, SELENOI, SERAC1, SERINC1, SERINC2, SERINC3, SERINC4, SERINC5, SERPINA12, SERPINA6, SESN2, SGMS1, SGMS2, SGPL1, SGPP1, SGPP2, SH3YL1, SHC1, SHC2, SHC3, SHC4, SHMT1, SHMT2, SIN3A, SIN3B, SLA2, SLC10A1, SLC10A2, SLC22A5, SLC25A1, SLC25A17, SLC25A20, SLC27A1, SLC27A2, SLC27A3, SLC27A4, SLC27A5, SLC27A6, SLC2A1, SLC2A4, SLC44A1, SLC44A2, SLC44A3, SLC44A4, SLC44A5, SLCO1A2, SLCO1B1, SLCO1B3, SMARCD3, SMG1, SMPD1, SMPD2, SMPD3, SMPD4, SMPDL3B, SMS, SNAP23, SNX13, SNX19, SOAT1, SOAT2, SOCS1, SOCS2, SOCS3, SOCS4, SOCS5, SOCS6, SOCS7, SOD1, SORBS1, SORT1, SOS1, SOS2, SP1, SPHK1, SPHK2, SPTLC1, SPTLC2, SPTLC3, SPTSSA, SPTSSB, SQLE, SRC, SRD5A1, SRD5A2, SRD5A3, SREBF1, SREBF2, ST6GALNAC6, STAR, STARD10, STARD3, STARD3NL, STARD4, STARD5, STARD6, STARD7, STAT3, STK11, STOML2, STS, STX5, SUCLA2, SUCLG1, SUCLG2, SULT1E1, SULT2A1, SULT2B1, SUMF1, SUMF2, SUMO2, SYNJ1, SYNJ2
Column: Table1.xlsx-LMRGs-Unnamed_17

Genes (50): PIP4P1, TAMM41, TBL1X, TBL1XR1, TBXAS1, TDO2, TECPR1, TECR, TECRL, TEK, TGFB1, TGFB3, TGFBR1, TGFBR2, TGS1, THEM4, THEM5, THRA, THRAP3, THRSP, TIAM2, TIPE1, TIPE2, TIPE3, TKFC, TM7SF2, TMEM150A, TMEM38B, TMEM86B, TNF, TNFAIP8, TNFRSF1A, TNFRSF1B, TNFRSF21, TP53INP2, TPTE, TPTE2, TRADD, TRAF2, TRIB3, TSHB, TSHR, TSPO, TSPOAP1, TTC39B, TTC7A, TTC7B, TWIST1, TXNRD1, TYSND1
Column: Table1.xlsx-LMRGs-Unnamed_18

Genes (30): UBC, UBE2G2, UBE2I, UBE2L6, UBE2V1, UCP1, UGCG, UGDH, UGT1A1, UGT1A10, UGT1A3, UGT1A4, UGT1A5, UGT1A6, UGT1A7, UGT1A8, UGT1A9, UGT2A1, UGT2A2, UGT2A3, UGT2B10, UGT2B11, UGT2B15, UGT2B17, UGT2B28, UGT2B4, UGT2B7, UGT8, UROD, UROS
Column: Table1.xlsx-LMRGs-Unnamed_19

Genes (14): VAC14, VAMP4, VAPA, VAPB, VAV2, VAV3, VCP, VDAC1, VDAC2, VDAC3, VDR, VLDLR, VMP1, VNN1
Column: Table1.xlsx-LMRGs-Unnamed_20

Genes (6): WASHC1, WDR81, WDR91, WIPI2, WNT1, WNT10B
Column: Table1.xlsx-LMRGs-Unnamed_21

Paper: PMC10859419
